Paper: PMC11789354
Gene lists read by software from the paper's tables and supplementary files (Rummagene). Names were converted to human gene symbols, whatever the organism studied; row order is not kept.

Column: 40104_2025_1150_MOESM1_ESM.docx-1-Gene_name
Genes (11): FAS, CAT, SOD1, CPT1A, NQO1, GPX1, HMOX1, SREBF1, FFAR4, CD36, SOD2
